Gene lists read by software from the paper's tables and supplementary files (Rummagene). Names were converted to human gene symbols, whatever the organism studied; row order is not kept.

Genes (145): ACAA1, ACO1, ACP5, ADA, ADORA2B, AGER, AHCY, AHCYL1, AKT3, ARNT, ATF4, ATM, BCAT1, BMPR2, BTK, CALM1, CAMK2D, CCNH, CDC42, CDK1, CDK2, CDK5, CDK7, CDK9, CDS1, CEACAM1, CEBPA, CIITA, CMPK2, CPT1A, CPT1C, CRAT, CREB1, CREB3, CREBBP, CRLS1, CRY1, CSK, CSNK2A1, CSNK2A2, DBF4B, DYRK2, E2F3, EGLN1, ELF1, ELF3, ENTPD1, EP300, ERF, ESR1, ETS1, ETS2, FOXM1, FOXO3, FYN, GATA2, GGT1, GGT5, GGT7, GLUL, GNAI1, GSK3A, HDAC1, HIF1A, IFNAR1, IL6, IRF1, JUN, KAT2B, KMT2A, LGSN, LOC102724197, LRP6, MAP3K10, MAPK1, MAPK10, MAPK14, MAPK3, MAPK8, MAPK9, MAPKAPK2, MEN1, MITF, MKNK2, MYC, NFATC2, NFKB1, NME1, NME2, NMI, NOS1, NR0B2, NT5E, P4HA2, PAK1, PAK2, PARP1, PAX8, PDE10A, PDE9A, PDPK1, PGS1, PIK3CA, PIK3R5, PLD1, PLD2, PNP, POU2F1, PPARA, PPP2CB, PRKAA1, PRKACA, PRKCA, PRKCD, PRKCE, PRKDC, PRKG1, RAPGEF3, RBPJ, RUNX1, RXRA, SET, SIRT2, SMAD2, SMAD3, SMAD4, SP1, SRPK2, STAT1, STAT2, STAT3, SUMO1, TCF7L1, TERF2IP, TFDP1, TP53, TRPC1, TXN, UPP2, WT1, YES1, YY1, ZBTB17, ZBTB7A, ZEB1
Column: MSB-17-e9730-s007.xlsx-sif_network-Node1
Caption: node attributes to obtain a network with 449 unique edges (Appendix Fig S2, Dataset **EV5**)  Dataset EV5  Click here for additional data file

Genes (197): ACAA1, ACO1, ACP5, ADA, ADORA2B, AGER, AHCY, AHCYL1, AHR, AKT3, ARNT, ATF1, ATF4, ATF6, ATF7, ATM, BCAT1, BMPR2, BTK, CALM1, CAMK2D, CCNB1, CCNE2, CCNH, CDC42, CDC7, CDK2, CDK5, CDK7, CDK9, CDS1, CEACAM1, CEBPA, CEBPD, CIITA, CLOCK, CMPK2, CPT1A, CPT1C, CRAT, CREB1, CREB3, CREBBP, CRLS1, CRY1, CSK, CSNK2A2, DBF4B, DYRK2, E2F3, E2F4, EGLN1, EHF, ELF1, ELF3, ENTPD1, EP300, EPAS1, ERF, ESR1, ESRRA, ETS1, ETS2, FOSL1, FOXM1, FOXO3, FYN, GATA2, GATA6, GGT1, GGT5, GGT7, GLUL, GNAI1, GRHL2, GSK3A, HDAC1, HIF1A, HMGA1, HNF4A, IFNAR1, IKZF1, IL6, IRF1, IRF2, IRF3, IRF9, JUN, KAT2B, KLF13, KLF5, KMT2A, LGSN, LOC102724197, LRP6, LYL1, MAFB, MAFK, MAP3K10, MAPK1, MAPK10, MAPK14, MAPK3, MAPK8, MAPK9, MAPKAPK2, MAPT, MAX, MAZ, MEIS1, MEIS2, MEN1, MITF, MKNK2, MTA1, MYC, MYCN, NCOA2, NFATC2, NFKB1, NFKBIA, NME1, NME2, NMI, NOS1, NR0B2, NR4A1, NRF1, NT5E, P4HA2, PAK1, PAK2, PARP1, PAX8, PDE10A, PDE9A, PDPK1, PGS1, PIK3CA, PIK3R5, PLD1, PLD2, PNP, POU2F1, POU2F2, POU5F1, PPARA, PPARD, PPP2CB, PRKAA1, PRKACA, PRKCA, PRKCD, PRKCE, PRKDC, PRKG1, PROX1, RAPGEF3, RARA, RBPJ, RFXANK, RFXAP, RUNX1, RXRA, SET, SIRT2, SMAD2, SMAD3, SMAD4, SP3, SPI1, SRPK2, STAT2, STAT3, SUMO1, TCF4, TCF7L1, TEAD1, TERF2IP, TFCP2, TFDP1, TP53, TRPC1, TSC22D4, TXN, UBTF, UPP2, VDR, WT1, YES1, YY1, ZBTB17, ZBTB7A, ZEB1, ZEB2, ZHX1, ZNF175
Column: MSB-17-e9730-s007.xlsx-sif_network-Node2
Caption: node attributes to obtain a network with 449 unique edges (Appendix Fig S2, Dataset **EV5**)  Dataset EV5  Click here for additional data file

Genes (201): ACAA1, ACO1, ACP5, ADA, ADORA2B, AGER, AHCY, AHCYL1, AHR, AKT3, ARNT, ATF1, ATF4, ATF6, ATF7, ATM, BCAT1, BMPR2, BTK, CALM1, CAMK2D, CCNB1, CCNE2, CCNH, CDC42, CDC7, CDK1, CDK2, CDK5, CDK7, CDK9, CDS1, CEACAM1, CEBPA, CEBPD, CIITA, CLOCK, CMPK2, CPT1A, CPT1C, CRAT, CREB1, CREB3, CREBBP, CRLS1, CRY1, CSK, CSNK2A1, CSNK2A2, DBF4B, DYRK2, E2F3, E2F4, EGLN1, EHF, ELF1, ELF3, ENTPD1, EP300, EPAS1, ERF, ESR1, ESRRA, ETS1, ETS2, FOSL1, FOXM1, FOXO3, FYN, GATA2, GATA6, GGT1, GGT5, GGT7, GLUL, GNAI1, GRHL2, GSK3A, HDAC1, HIF1A, HMGA1, HNF4A, IFNAR1, IKZF1, IL6, IRF1, IRF2, IRF3, IRF9, JUN, KAT2B, KLF13, KLF5, KMT2A, LGSN, LOC102724197, LRP6, LYL1, MAFB, MAFK, MAP3K10, MAPK1, MAPK10, MAPK14, MAPK3, MAPK8, MAPK9, MAPKAPK2, MAPT, MAX, MAZ, MEIS1, MEIS2, MEN1, MITF, MKNK2, MTA1, MYC, MYCN, NCOA2, NFATC2, NFKB1, NFKBIA, NME1, NME2, NMI, NOS1, NR0B2, NR4A1, NRF1, NT5E, P4HA2, PAK1, PAK2, PARP1, PAX8, PDE10A, PDE9A, PDPK1, PGS1, PIK3CA, PIK3R5, PLD1, PLD2, PNP, POU2F1, POU2F2, POU5F1, PPARA, PPARD, PPP2CB, PRKAA1, PRKACA, PRKCA, PRKCD, PRKCE, PRKDC, PRKG1, PROX1, RAPGEF3, RARA, RBPJ, RFXANK, RFXAP, RUNX1, RXRA, SET, SIRT2, SMAD2, SMAD3, SMAD4, SP1, SP3, SPI1, SRPK2, STAT1, STAT2, STAT3, SUMO1, TCF4, TCF7L1, TEAD1, TERF2IP, TFCP2, TFDP1, TP53, TRPC1, TSC22D4, TXN, UBTF, UPP2, VDR, WT1, YES1, YY1, ZBTB17, ZBTB7A, ZEB1, ZEB2, ZHX1, ZNF175
Column: MSB-17-e9730-s007.xlsx-node_attributes-Nodes
Caption: node attributes to obtain a network with 449 unique edges (Appendix Fig S2, Dataset **EV5**)  Dataset EV5  Click here for additional data file

Genes (129): AGER, AKT1, AKT2, AKT3, APEX1, ATF6, ATM, ATR, B2M, BCL3, BMAL1, BMP4, BMPR2, BUB1, CBLB, CCNB1, CD8A, CDK1, CDK2, CDK4, CIITA, CREB3L1, CSNK2A1, CSNK2A2, CTNND1, DUSP1, DVL2, DYRK2, E2F3, E2F4, EGF, EGFR, EGR1, EP300, EPAS1, ESR1, ESR2, ETS1, ETS2, FGR, FOXM1, GATA2, GATA3, GNG2, GSK3B, HIF1A, HINFP, HLA-A, HNF1A, HSD17B1, IGFBP1, IKBKB, IKBKE, IRF1, IRF2, IRF3, JAK2, JUN, KLF5, LEPR, LRRK2, LYL1, LYN, MAP3K7, MAPK1, MAPK13, MAPK14, MAPK15, MAPK3, MAPK8, MAPK9, MAPKAPK2, MAPKAPK3, MAPKAPK5, MAX, MEF2A, MEF2C, MLST8, MTA1, MTOR, MYC, MYCN, NDRG2, NFKB1, NLK, NOTCH1, NPAT, NR1H3, PAK1, PIK3CA, PLK1, PPP2CA, PRKAA1, PRKACA, PRKCA, PRKCB, PRKX, PTP4A1, PTPN11, RAC1, RBPJ, RELA, RPS6KB1, RRAGB, RUNX1, RXRB, SGK1, SKP2, SMAD4, SMARCA4, SMO, SRC, STAT1, STAT2, STAT3, TAB2, TAL1, TBK1, TCF7, TFAP2A, TFAP4, TP53, TRAF3, UHMK1, USF1, VEGFC, WT1, ZBTB7A, ZEB1
Column: MSB-17-e9730-s006.xlsx-sif_network-Node1
Caption: captured the signaling crosstalks between EGF, VEGF, AKT, MAPK, MTOR, NFKB, and MYC (Dataset **EV4**)  Dataset EV4  Click here for additional data file

Genes (153): AGER, AKT1S1, AKT2, AKT3, APEX1, ATF4, ATF6, ATF7, ATM, ATR, B2M, BCL3, BHLHE40, BMAL1, BMP4, BMPR2, BUB1, CBLB, CCNB1, CD8A, CDC7, CDK1, CDK2, CEBPD, CIITA, CLK1, CREB3L1, CSNK2A2, CTNND1, DEPTOR, DUSP1, DVL2, DYRK2, E2F3, E2F4, EEF2K, EGF, EGR1, EOMES, EP300, EPAS1, ERG, ESR1, ESR2, ESRRA, ETS1, ETS2, FGR, FOXM1, GATA2, GATA3, GNG2, GRHL2, GSK3B, HES1, HIF1A, HINFP, HLA-A, HNF1A, HNF4A, HOXA10, HSD17B1, IGFBP1, IKBKB, IKBKE, IKZF1, IRF1, IRF2, IRF3, IRF4, IRF9, JAK2, KLF5, LEPR, LRRK2, LYL1, LYN, MAF, MAP3K7, MAPK1, MAPK13, MAPK15, MAPK3, MAPK4, MAPK8, MAPK9, MAPKAPK2, MAPKAPK3, MAPKAPK5, MAX, MEF2A, MEF2C, MLST8, MTA1, MTA3, MYC, MYCN, NCOA2, NDRG2, NFATC1, NFE2L1, NFKB1, NFKBIA, NLK, NOTCH1, NPAT, NR1H3, NR4A1, PAK1, PIK3CA, PKN1, PMAIP1, POU2F1, POU5F1, PPP2CA, PRKAA1, PRKCA, PRKCB, PTP4A1, PTPN11, RAC1, RARG, RBPJ, RELB, RFXANK, RFXAP, RPS6KB1, RRAGB, RUNX1, RXRB, SGK1, SKP2, SMAD4, SMARCA4, SMO, SPI1, SREBF2, STAT2, STAT3, TAB2, TAL1, TBK1, TCF7, TFAP2A, TP53, TRAF3, UHMK1, USF1, VEGFC, WT1, ZBTB33, ZBTB7A, ZEB1
Column: MSB-17-e9730-s006.xlsx-sif_network-Node2
Caption: captured the signaling crosstalks between EGF, VEGF, AKT, MAPK, MTOR, NFKB, and MYC (Dataset **EV4**)  Dataset EV4  Click here for additional data file

Genes (167): AGER, AKT1, AKT1S1, AKT2, AKT3, APEX1, ATF4, ATF6, ATF7, ATM, ATR, B2M, BCL3, BHLHE40, BMAL1, BMP4, BMPR2, BUB1, CBLB, CCNB1, CD8A, CDC7, CDK1, CDK2, CDK4, CEBPD, CIITA, CLK1, CREB3L1, CSNK2A1, CSNK2A2, CTNND1, DEPTOR, DUSP1, DVL2, DYRK2, E2F3, E2F4, EEF2K, EGF, EGFR, EGR1, EOMES, EP300, EPAS1, ERG, ESR1, ESR2, ESRRA, ETS1, ETS2, FGR, FOXM1, GATA2, GATA3, GNG2, GRHL2, GSK3B, HES1, HIF1A, HINFP, HLA-A, HNF1A, HNF4A, HOXA10, HSD17B1, IGFBP1, IKBKB, IKBKE, IKZF1, IRF1, IRF2, IRF3, IRF4, IRF9, JAK2, JUN, KLF5, LEPR, LRRK2, LYL1, LYN, MAF, MAP3K7, MAPK1, MAPK13, MAPK14, MAPK15, MAPK3, MAPK4, MAPK8, MAPK9, MAPKAPK2, MAPKAPK3, MAPKAPK5, MAX, MEF2A, MEF2C, MLST8, MTA1, MTA3, MTOR, MYC, MYCN, NCOA2, NDRG2, NFATC1, NFE2L1, NFKB1, NFKBIA, NLK, NOTCH1, NPAT, NR1H3, NR4A1, PAK1, PIK3CA, PKN1, PLK1, PMAIP1, POU2F1, POU5F1, PPP2CA, PRKAA1, PRKACA, PRKCA, PRKCB, PRKX, PTP4A1, PTPN11, RAC1, RARG, RBPJ, RELA, RELB, RFXANK, RFXAP, RPS6KB1, RRAGB, RUNX1, RXRB, SGK1, SKP2, SMAD4, SMARCA4, SMO, SPI1, SRC, SREBF2, STAT1, STAT2, STAT3, TAB2, TAL1, TBK1, TCF7, TFAP2A, TFAP4, TP53, TRAF3, UHMK1, USF1, VEGFC, WT1, ZBTB33, ZBTB7A, ZEB1
Column: MSB-17-e9730-s006.xlsx-node_attributes-Nodes
Caption: captured the signaling crosstalks between EGF, VEGF, AKT, MAPK, MTOR, NFKB, and MYC (Dataset **EV4**)  Dataset EV4  Click here for additional data file

Paper: PMC7838823
